Paper: PMC10120623
Source: Rummagene, which extracts columns of genes from supplementary tables. Genes are given as human symbols even where the study used another organism, and not in the table's order.

Column: media-2.xlsx-Sheet1-gene
Caption: lines and then in each cell line independently to identify markers of NT5E+ cells (**Supplemental Table 2**)  Supplemental Table 2. Markers of NT5E+ cells from nine EwS cell lines by single cell sequencing (CITE-seq)
Genes (1602): AAK1, AAMDC, AARS1, ABCA5, ABRACL, ACBD6, ACLY, ACP1, ACTA2, ACTB, ACTG1, ACTG2, ACTL6A, ACTN1, ACTN4, ACTR2, ACTR3, ACYP1, ADAM19, ADAM9, ADAR, ADD1, ADGRA2, ADGRA3, ADI1, ADM, ADRB1, ADRB3, ADRM1, AEBP1, AFF1, AFF4, AGRN, AHCTF1, AHCY, AHNAK, AHSA1, AK3, AK6, AK7, AKAP12, AKAP7, AKR1C3, ALCAM, ALG3, ALG5, ALKBH7, ALX4, ALYREF, AMOTL1, AMOTL2, ANAPC11, ANGPTL4, ANKLE2, ANKRD1, ANO10, ANP32A, ANP32B, ANTXR1, ANTXR2, ANXA1, ANXA2, ANXA7, AOPEP, AP1S2, AP2M1, AP2S1, APH1A, APIP, APLP2, APOE, APP, APRT, AQP1, ARCN1, ARF4, ARFGAP2, ARHGAP11A, ARHGAP29, ARHGEF12, ARID1B, ARID4B, ARID5B, ARL14EP, ARL6IP1, ARL6IP5, ARLN, ARMCX1, ARMCX3, ARMCX6, ARPC5, ARPC5L, ASF1B, ASPH, ASPM, ATAD2, ATF5, ATF6, ATIC, ATOH8, ATP11B, ATP11C, ATP13A3, ATP1A1, ATP2A2, ATP2B1, ATP5F1A, ATP5F1B, ATP5F1C, ATP5F1D, ATP5MC1, ATP5MC2, ATP5MC3, ATP5MJ, ATP5PB, ATP5PD, ATP5PF, ATP5PO, ATP6AP1, ATP6AP2, ATP6V0E1, ATP6V1G1, ATP9A, ATXN2, ATXN7L3B, AURKAIP1, B3GALNT2, BAMBI, BANF1, BASP1, BCAP31, BCAS4, BCAT2, BCCIP, BCHE, BDP1, BEX1, BEX3, BEX4, BGN, BHLHE22, BIRC2, BIRC5, BLOC1S2, BLTP1, BLVRB, BMP7, BMPR2, BOD1L1, BOP1, BRCA2, BRD7, BRI3, BRIX1, BRK1, BTF3, BTF3L4, BZW2, C12orf57, C12orf75, C19orf53, C1QBP, C1orf198, CABLES1, CACNA2D1, CACYBP, CALCB, CALD1, CALM1, CALM2, CALR, CALU, CAMK2D, CAMSAP2, CANX, CAPG, CAPN6, CAPRIN1, CARHSP1, CAV1, CAV2, CAVIN1, CCDC107, CCDC124, CCDC171, CCDC28B, CCDC34, CCDC47, CCDC71L, CCDC82, CCDC85B, CCDC90B, CCK, CCN1, CCN2, CCNB1IP1, CCNG1, CCNI, CCT2, CCT4, CCT5, CCT6A, CCT7, CCT8, CD151, CD164, CD24, CD46, CD63, CD81, CD99, CDC123, CDC34, CDC37, CDC42BPA, CDH11, CDH13, CDH2, CDH8, CDK4, CDK6, CDKN2A, CDKN2D, CDON, CDT1, CEBPB, CENPF, CENPH, CENPK, CENPN, CENPU, CEP164, CEP170, CEP295, CEP350, CEP78, CERS2, CES1, CETN2, CFAP20, CFDP1, CHAF1A, CHCHD10, CHCHD2, CHCHD5, CHCHD7, CHD3, CHD7, CHD9, CHML, CHMP2A, CIAO2B, CIRBP, CISD1, CKAP2, CKAP4, CKB, CKS2, CLDN1, CLEC11A, CLMP, CLPP, CLSPN, CMAS, CMBL, CMC1, CMC2, CMSS1, CNIH4, CNN2, CNN3, COA6, COCH, COIL, COL1A1, COL1A2, COL21A1, COL3A1, COL4A1, COL4A2, COL5A1, COL5A2, COL6A1, COL6A2, COMMD3, COMMD9, COPA, COPE, COPS3, CORO1C, COX20, COX4I1, COX5A, COX5B, COX6B1, COX7A2, COX7B, COX7C, COX8A, CPNE3, CPPED1, CRABP1, CREB5, CREBZF, CRIM1, CRIPT, CRISPLD1, CRLF1, CRTAP, CRYAB, CSRP1, CSTB, CSTF3, CTNNAL1, CTNNB1, CTSB, CTSC, CTSD, CTSF, CTTN, CTTNBP2NL, CUL5, CWC27, CXXC5, CYB5B, CYBA, CYC1, CYCS, CYP20A1, CYP4F22, CYRIA, CYTH3, DAAM1, DAB1, DAB2, DAD1, DAPK1, DAPK3, DBN1, DCBLD2, DCHS1, DCLRE1A, DCTN6, DCTPP1, DCUN1D5, DCXR, DDAH1, DDR2, DDX1, DDX18, DDX39A, DDX39B, DDX49, DEGS1, DEK, DENR, DERA, DGKD, DHCR24, DHCR7, DHFR, DHPS, DHRSX, DIO2, DKK1, DLC1, DLGAP1, DLX5, DMAC1, DNAJA1, DNAJA2, DNAJA3, DNAJB1, DNAJC12, DNAJC2, DNAJC8, DNMT1, DNMT3A, DNPH1, DPP7, DPYSL2, DSE, DSEL, DST, DSTN, DSTYK, DTYMK, DUSP1, DUSP6, DUT, DYNC2H1, DYNC2I2, DYNLL1, ECI1, ECM1, ECSIT, EDIL3, EDN1, EEF1D, EEF1E1, EEF2, EFEMP2, EFNB1, EI24, EIF2AK4, EIF2S1, EIF2S2, EIF2S3, EIF3G, EIF3I, EIF3K, EIF3M, EIF4A1, EIF4A2, EIF4A3, EIF4EBP1, EIF4G1, EIF4G3, EIF5, ELAVL1, ELL2, ELOF1, ELP5, EMC1, EMC3, EMC8, EMCN, EMD, EMILIN1, EMILIN2, ENAH, ENDOG, ENY2, EPAS1, EPB41, EPB41L3, EPHA3, ERBB2, ERH, ERP29, ERP44, ERRFI1, ESD, ESF1, ESYT1, ETFA, ETFB, ETV1, EVA1A, EVA1B, EXOSC4, EXOSC5, EXOSC8, EXT1, F2R, FAF1, FAM107B, FAM111B, FAM133B, FAM162A, FAM171A1, FAM174C, FAM217B, FAM43A, FAM50A, FARP1, FARSA, FAT1, FAT3, FAT4, FAU, FBL, FBLIM1, FBLN1, FBN1, FBN2, FCGRT, FDFT1, FDPS, FDX1, FEN1, FERMT2, FEZ2, FH, FHL1, FHL2, FILIP1L, FKBP3, FKBP4, FKBP8, FLNA, FLNB, FLNC, FLRT2, FLT1, FMC1, FN1, FNBP1, FNBP1L, FNBP4, FNDC3A, FNDC3B, FNTA, FOSL2, FOXP1, FRG1, FRG2, FRMD6, FRZB, FSTL1, FSTL3, FTL, FUBP1, FXYD5, FZD1, FZD2, FZD4, FZD8, G3BP2, GABARAPL2, GADD45B, GADD45GIP1, GAL, GALNT1, GALNT2, GAPDH, GAS1, GBA1, GBP1, GCSH, GDI2, GGCT, GINM1, GINS2, GJA1, GLA, GLIPR1, GLMP, GLRX3, GLS, GMNN, GMPS, GNAI2, GNAQ, GNAS, GNB4, GNS, GOLGB1, GPATCH2L, GPATCH8, GPC4, GPI, GPN3, GPNMB, GPX4, GPX7, GPX8, GRIK2, GRN, GRP, GSTM3, GSTM4, GSTO1, GSTP1, GTF2F1, GTF2F2, GTF3A, GTF3C1, GTF3C6, GTPBP4, GYPC, H1-2, H1-3, H4C3, HAND2, HAT1, HAUS1, HAUS8, HBA2, HBEGF, HCLS1, HDAC1, HDAC7, HDIP1, HEATR1, HEBP2, HELLS, HERC1, HES4, HEXA, HGSNAT, HIF1A, HIGD2A, HINT1, HINT2, HIPK1, HK1, HLA-C, HM13, HMGA1, HMGA2, HMGB1, HMGB2, HMGB3, HMGCS1, HMGN2, HMGN3, HMMR, HNRNPA1, HNRNPA2B1, HNRNPC, HNRNPF, HNRNPH2, HOOK1, HOXB2, HOXB7, HOXD13, HOXD8, HPF1, HSBP1, HSD17B10, HSD17B12, HSD17B2, HSP90AA1, HSP90AB1, HSP90B1, HSPA1A, HSPA1B, HSPA2, HSPA5, HSPA9, HSPB1, HSPB8, HSPD1, HSPE1, HSPH1, HYAL2, HYOU1, ID1, ID2, ID3, IER2, IER3, IER5L, IFI16, IGF2R, IGFBP2, IGFBP4, IGFBP5, IGFBP7, IKBIP, IL13RA1, IL7R, ILF3, IMMP1L, IMP3, IMP4, IMPDH1, IQGAP1, IRAK1, IRF2BP2, ISYNA1, ITGA5, ITGAV, ITGB1, ITGB3BP, ITGB8, ITM2A, ITM2B, ITM2C, IVNS1ABP, JAG1, JAK1, JAKMIP2, JAM3, JMJD1C, JUN, JUNB, JUND, KANK2, KANSL1, KARS1, KCNE4, KDELR2, KDM3A, KDM5B, KDSR, KEAP1, KHSRP, KIAA1217, KIDINS220, KIF18A, KIF5B, KIT, KLF2, KLF3, KLF6, KLHDC3, KMO, KMT2A, KPNB1, KRT18, KRT34, KRTCAP2, KTN1, KXD1, L1CAM, LAMC1, LAMP1, LAMP2, LAMTOR4, LAPTM4A, LAPTM4B, LASP1, LBH, LBR, LDHB, LDLRAD4, LGALS1, LGMN, LHFPL6, LIMA1, LIMCH1, LIN7C, LITAF, LMAN1, LMCD1, LMNA, LMO2, LMO7, LOX, LOXL1, LOXL2, LPGAT1, LPP, LRP1, LRP5, LRPAP1, LRRC38, LRRC59, LSM10, LSM2, LSM4, LSM6, LSM7, LTBP1, LYPD1, LYPLA1, MACF1, MACO1, MACROH2A2, MAGOH, MAGOHB, MANF, MAP1LC3A, MAP2K2, MAP2K5, MAP4, MAP7D3, MAPT, MARCKS, MAZ, MBOAT2, MBOAT7, MCAM, MCM10, MCM3, MCM4, MCM5, MCM6, MCM7, MCUR1, MDFI, MDH2, MDK, MDM4, ME1, MED17, MEST, METRNL, MEX3A, MFAP4, MFF, MFGE8, MGAT4C, MGAT5, MGP, MGST3, MICOS10, MICU2, MIF, MMADHC, MMP1, MMP2, MND1, MPHOSPH10, MPHOSPH6, MPLKIP, MPST, MPZL1, MRPL11, MRPL12, MRPL15, MRPL17, MRPL2, MRPL21, MRPL22, MRPL34, MRPL36, MRPL4, MRPL41, MRPL42, MRPL47, MRPL51, MRPL52, MRPL54, MRPL57, MRPL58, MRPS12, MRPS16, MRPS2, MRPS23, MRPS25, MRPS26, MRPS30, MRPS31, MRPS34, MRPS35, MRPS5, MRPS7, MSC, MSI2, MSL1, MSMO1, MT-CO1, MT-ND1, MT-ND2, MT-ND4, MT-ND5, MT-ND6, MT1X, MT2A, MTCH1, MTCH2, MTDH, MTHFD1, MTHFD2, MTIF3, MTR, MTUS1, MXD4, MYADM, MYC, MYEOV, MYG1, MYH10, MYH9, MYL12A, MYL6, MYO10, MYO1C, MZT1, NACA, NAE1, NASP, NAT10, NAV1, NCKAP5, NCS1, NCSTN, NDFIP1, NDN, NDUFA1, NDUFA11, NDUFA12, NDUFA13, NDUFA5, NDUFA6, NDUFA7, NDUFA8, NDUFAB1, NDUFAF4, NDUFB1, NDUFB3, NDUFB4, NDUFB5, NDUFB6, NDUFB7, NDUFB8, NDUFB9, NDUFC1, NDUFC2, NDUFS3, NDUFS6, NDUFS7, NDUFV2, NEB, NECTIN2, NEDD1, NEDD9, NEFM, NELL2, NENF, NEXN, NFIA, NFIC, NHERF1, NHP2, NICOL1, NIN, NIP7, NKTR, NKX2-2, NME1, NOB1, NOL7, NOP10, NOP53, NOP56, NOP58, NOTCH2, NOTCH3, NPC2, NPDC1, NPM1, NPM3, NPW, NPY, NPY1R, NQO2, NR2F6, NRDC, NRP1, NSD2, NT5E, NTHL1, NTNG1, NUDC, NUDCD2, NUDT15, NUDT21, NUDT5, NUMA1, NUP160, NUP93, NUTF2, OAZ1, OCIAD1, OCIAD2, ODC1, OLFM1, OLFM3, OLFML3, OPN3, ORC6, OSTC, OTX2, OXSR1, OXTR, P3H1, P4HA1, P4HB, PA2G4, PABPC1, PAFAH1B2, PALLD, PALM2AKAP2, PAPOLA, PARD3, PARM1, PAX3, PAXX, PBK, PBX1, PCBP1, PCCA, PCDH11X, PCLAF, PCNA, PCSK1N, PCSK2, PCSK7, PDCD2, PDCD5, PDE4A, PDHA1, PDIA3, PDIA4, PDIA6, PDLIM4, PDLIM7, PDPN, PDXK, PEA15, PEAK1, PEG10, PFDN1, PFDN2, PFDN4, PFKP, PFN1, PFN2, PGAM1, PGD, PGF, PGK1, PGLS, PGLYRP2, PGM2L1, PGRMC1, PGRMC2, PHB1, PHB2, PHF19, PHF6, PHGDH, PHLDA2, PHLDA3, PHLDB1, PHLDB2, PHTF2, PICALM, PIF1, PIN1, PIP5K1A, PIR, PKD2, PKIB, PKIG, PKP2, PLD3, PLEKHO1, PLGRKT, PLOD3, PLP2, PLPPR3, PLS3, PLTP, PLXNA3, PLXNB2, PLXNC1, PMEPA1, PNKD, PNP, PNRC1, PNRC2, PODXL, POGZ, POLD2, POLE2, POLE3, POLR1D, POLR2B, POLR2C, POLR2E, POLR2G, POLR2H, POLR2I, POLR3K, POMP, POP7, POU1F1, POU3F1, PPA1, PPFIBP1, PPIA, PPIC, PPID, PPIE, PPIF, PPM1G, PPP1CC, PPP1R3B, PRAC2, PRCP, PRDX1, PRDX3, PRDX6, PRELID1, PREX1, PRIM1, PRKCA, PRMT1, PRMT5, PRND, PRPF19, PRPF38A, PRRC2B, PRRC2C, PRRX1, PRRX2, PRSS23, PRSS35, PRXL2A, PSAP, PSAT1, PSIP1, PSMA1, PSMA2, PSMA3, PSMA4, PSMA5, PSMA7, PSMB1, PSMB2, PSMB5, PSMB6, PSMB7, PSMC1, PSMC2, PSMC3, PSMC4, PSMC5, PSMC6, PSMD14, PSMD7, PSMD8, PSME1, PSME2, PSME3IP1, PSMG1, PTGFRN, PTMA, PTMS, PTN, PTPN13, PTPN14, PTPRF, PTPRG, PTTG1, PUF60, PXDC1, PXDN, PXMP2, QPRT, QSER1, QSOX1, QTRT1, RAB11A, RAB8A, RAB9A, RABAC1, RACK1, RAD18, RAD21, RAD23A, RAD51AP1, RAD51C, RAI14, RALGPS2, RAMP1, RAN, RAPH1, RASGRP3, RBM11, RBM17, RBM28, RBM5, RBMS3, RBX1, RCAN1, RDH10, RDX, RECK, RERE, REST, REXO2, RFC2, RFC3, RFXAP, RGS4, RHOA, RHOB, RHOBTB3, RHOC, RHOQ, RIMKLB, RIOK1, RNASEH2B, RND3, RNF126, RNF149, RNF41, ROBO2, RPA2, RPA3, RPAIN, RPF2, RPL10A, RPL11, RPL12, RPL13, RPL13A, RPL15, RPL17, RPL18, RPL18A, RPL21, RPL22, RPL23, RPL23A, RPL24, RPL26, RPL26L1, RPL31, RPL32, RPL35, RPL35A, RPL36, RPL37, RPL38, RPL4, RPL41, RPL5, RPL6, RPL7A, RPL8, RPLP0, RPLP1, RPLP2, RPN1, RPP40, RPS10, RPS12, RPS13, RPS14, RPS15, RPS15A, RPS16, RPS18, RPS19, RPS2, RPS20, RPS21, RPS23, RPS24, RPS26, RPS27A, RPS27L, RPS28, RPS29, RPS3A, RPS6, RPS7, RPS8, RPS9, RRBP1, RRM1, RRM2, RSL1D1, RSL24D1, RTKN2, RTL10, RTL8C, RTN4, RUBCNL, RUVBL1, S100A10, S100A11, S100A2, S1PR3, SAMD1, SAMD11, SAMD4A, SAP18, SAP30, SAR1B, SC5D, SCARB2, SCCPDH, SCG2, SDC2, SDCBP, SDF2L1, SDF4, SDHA, SDHB, SEC11A, SEC11C, SEC31A, SEC61A1, SEC62, SELENOH, SELENOM, SEM1, SEMA3C, SEPHS1, SERBP1, SERP1, SERPINE1, SERPINE2, SERPINF1, SERPINH1, SET, SETD2, SF3A1, SF3A3, SF3B2, SF3B5, SFT2D2, SGK1, SGTA, SH3BP4, SH3PXD2A, SHC1, SHISA9, SIL1, SIM2, SIVA1, SKA2, SKA3, SKIL, SLAIN2, SLC16A1, SLC20A2, SLC25A11, SLC25A23, SLC25A3, SLC25A33, SLC26A2, SLC30A3, SLC38A1, SLC38A2, SLC38A5, SLC39A1, SLC39A3, SLC3A2, SLC5A3, SLC6A8, SLC75A1, SLC7A5, SLCO3A1, SLCO5A1, SLIRP, SMARCA1, SMC2, SMC6, SMIM15, SMS, SMTN, SMURF2, SNAI2, SNAPC1, SNRNP40, SNRPA, SNRPA1, SNRPB, SNRPC, SNRPD1, SNRPD2, SNRPD3, SNRPF, SNRPG, SNTB2, SNU13, SNW1, SNX18, SNX3, SNX6, SOAT1, SOD1, SORD, SOX11, SOX4, SOX6, SOX9, SPARC, SPART, SPC24, SPCS1, SPCS2, SPOCK1, SPTAN1, SQLE, SRA1, SRM, SRP14, SRP72, SRPRA, SRSF2, SRSF3, SRSF4, SRSF7, SSBP1, SSBP4, SSR2, SSR3, SSR4, SSRP1, SSU72, STC2, STEAP1, STIP1, STK26, STK38L, STMN1, STT3A, SUB1, SUCLG1, SUGT1, SUMO2, SUN2, SVIP, SYDE2, SYNGR1, SYPL1, SYT6, SYTL2, TAF15, TAF1D, TAGLN, TAGLN2, TALDO1, TARS1, TATDN1, TBC1D15, TBCA, TBX1, TBX3, TCEAL3, TCEAL4, TCF12, TCP1, TDG, TEAD1, TERF1, TERF2IP, TES, TFAM, TFAP2A, TGFB2, TGFBI, TGFBR1, TGIF1, TGOLN2, TGS1, THOC5, THY1, TIMCC, TIMM10, TIMM13, TIMM17B, TIMM44, TIMP2, TIPIN, TLE5, TM2D2, TM9SF3, TMA16, TMBIM6, TMCO1, TMED10, TMED9, TMEM123, TMEM160, TMEM165, TMEM205, TMEM243, TMEM248, TMEM37, TMEM41B, TMEM45A, TMEM47, TMEM50A, TMEM59, TMEM9, TMEM98, TMSB10, TMSB4X, TNC, TNFRSF12A, TNNT1, TOMM20, TOP2A, TOR1A, TOR1AIP2, TP53, TPI1, TPM1, TPM2, TPM4, TPT1, TPTE2, TRAK1, TRAM1, TRAPPC2L, TRIM44, TRIM58, TRIO, TRIP10, TRIR, TRMT112, TRMT6, TRNP1, TRPM4, TSC22D2, TSLIG3A, TSPAN13, TSPAN2, TSPAN3, TSPAN4, TSPAN6, TSPAN9, TTC3, TUBA1A, TUBA1B, TUBA4A, TUFT1, TWIST1, TXN2, TXNRD1, TXNRD2, TYMS, UAP1, UBA52, UBA6, UBB, UBE2E3, UBE2H, UBE2I, UBE2QL1, UBE2V2, UBE4A, UBL5, UCHL1, UCN, UFM1, UGCG, UGT3A2, UMPS, UNCX, UQCC2, UQCR10, UQCR11, UQCRC2, UQCRH, USB1, USO1, USP10, UTP11, UTP18, UTS2, UXT, VASP, VAT1, VCL, VDAC1, VDAC2, VDAC3, VIM, VIRMA, VMO1, VMP1, VPS36, VPS4B, VRK1, WASF2, WDFY2, WDR1, WDR12, WDR18, WDR74, WDR76, WTIP, WWTR1, XRCC5, YAP1, YBX3, YEATS4, YIPF5, YME1L1, YWHAB, YWHAH, YWHAZ, YY1, ZBTB16, ZC3H13, ZDHHC20, ZDHHC24, ZDHHC9, ZEB2, ZFAND5, ZFHX4, ZFP36L1, ZFP36L2, ZFPM1, ZIC2, ZNF106, ZNF217, ZNF281, ZNF326, ZNF587, ZNF638, ZNF703, ZNF704, ZNF706, ZNF804A, ZNRD2, ZNRF1, ZRANB2, ZSWIM6, ZYX

Column: media-4.xlsx-gene_list-R_0_6_with_NT5E_across_3_patient_microarrays; media-4.xlsx-metascape_annotations-MyList
Caption: and ECM-related gene ontology signatures were highly enriched in these 217 shared NT5E-correlated genes (**Supplemental Table 4**)  Supplemental Table 4. List of genes that positively correlate with NT5E expression in 3 independent patient tumor cohorts and gene ontology associations
Genes (216): ADAP2, ADCY4, ADGRL4, AIG1, ANPEP, APBB1IP, APLNR, ARAP3, ARHGAP29, ARPC1B, ASPN, BGN, C1QA, C1QC, C1R, C1S, CAMK2D, CARD10, CAVIN3, CCDC80, CD14, CD53, CD59, CD63, CD74, CD86, CD93, CDC42EP1, CDH5, CHST15, CMKLR1, COL12A1, COL14A1, COL15A1, COL1A1, COL1A2, COL3A1, COL4A1, COL5A2, COL5A3, COL6A1, COL6A2, COL6A3, COL8A1, CREB3L1, CSF1R, CSGALNACT1, CST3, CTHRC1, CTSB, CTSL, CTSZ, CYBB, DAB2, DIPK1A, DOCK4, DOCK8, ECSCR, EMB, EMP1, ENTPD1, EOGT, EVI2A, FAM114A1, FAT1, FBN1, FCER1G, FGD5, FILIP1L, FNDC3B, FOLR2, FPR3, FRMD6, FSTL1, FXYD5, GASK1B, GGTA1, GIMAP4, GIMAP8, GNG12, GPNMB, GUCY1A1, GUCY1B1, HAS2, HEG1, HGF, HLA-DMA, HLA-DPA1, HSPG2, HTRA1, IGFBP7, IL10RA, IL13RA1, IL1R1, ITGBL1, KCTD12, KDELR3, KDR, KITLG, LACC1, LAMA4, LAMC1, LAPTM5, LAYN, LCP2, LFNG, LGALS3, LGMN, LHFPL2, LHX6, LRRC15, LSP1, LY86, LYN, MAML2, MAN1A1, MEF2C, MFNG, MFSD1, MGST2, MMP14, MMRN2, MRC2, MSR1, MSRB3, MXRA5, MYO1B, MYOF, NCALD, NID1, NID2, NIPAL2, NRP1, NT5E, OLFML2B, OMD, OSBPL10, P4HA3, PCOLCE, PDE10A, PDGFRA, PDGFRB, PEA15, PECAM1, PLA2R1, PLAC9, PLAT, PLPP3, PLS3, PLVAP, PLXND1, PMP22, PPIC, PRDM1, PRKG1, PRSS23, PSAP, PTPRE, PTPRM, RAB31, RASSF4, RCAN2, RFTN1, RGS3, RHOBTB1, ROBO4, RUNX2, S100A10, S100A11, S100A13, S100A16, S100A4, SAMSN1, SEC24D, SELENOM, SERTAD4, SFRP4, SGCE, SGMS2, SIPA1L2, SLC15A3, SLCO2B1, SLIT3, SMCO4, SPARC, SPATS2L, SPRY1, SRPX, SULF1, SULF2, SYTL2, TEK, TGFB1I1, TGFBI, TGFBR1, TGFBR2, THBD, THBS2, THY1, TIE1, TM4SF1, TM4SF18, TMEM204, TNC, TNFAIP2, TNFRSF1B, TNFSF10, TNS3, TRIM47, TYROBP, VAMP8, VCAM1, VCAN, VEGFC, WWTR1, ZFP36L2

Column: media-4.xlsx-metascape_annotations-Gene_Symbol
Genes (217): ADAP2, ADCY4, ADGRL4, AIG1, ANPEP, APBB1IP, APLNR, ARAP3, ARHGAP29, ARPC1B, ASPN, BGN, C1QA, C1QC, C1R, C1S, CAMK2D, CARD10, CAVIN3, CCDC80, CD14, CD53, CD59, CD63, CD74, CD86, CD93, CDC42EP1, CDH5, CHST15, CMKLR1, COL12A1, COL14A1, COL15A1, COL1A1, COL1A2, COL3A1, COL4A1, COL5A2, COL5A3, COL6A1, COL6A2, COL6A3, COL8A1, CREB3L1, CSF1R, CSGALNACT1, CST3, CTHRC1, CTSB, CTSL, CTSZ, CYBB, DAB2, DIPK1A, DOCK4, DOCK8, ECSCR, EMB, EMP1, ENTPD1, EOGT, EVI2A, FAM114A1, FAT1, FBN1, FCER1G, FGD5, FILIP1L, FNDC3B, FOLR2, FPR3, FRMD6, FSTL1, FXYD5, GASK1B, GGTA1, GIMAP4, GIMAP8, GNG12, GPNMB, GUCY1A1, GUCY1B1, HAS2, HEG1, HGF, HLA-DMA, HLA-DPA1, HSPG2, HTRA1, IGFBP7, IL10RA, IL13RA1, IL1R1, ITGBL1, KCTD12, KDELR3, KDR, KITLG, LACC1, LAMA4, LAMC1, LAPTM5, LAYN, LCP2, LFNG, LGALS3, LGMN, LHFPL2, LHX6, LRRC15, LSP1, LY86, LYN, MAML2, MAN1A1, MEF2C, MFNG, MFSD1, MGST2, MMP14, MMRN2, MRC2, MSR1, MSRB3, MXRA5, MYO1B, MYOF, NCALD, NID1, NID2, NIPAL2, NRP1, NT5E, OLFML2B, OMD, OSBPL10, P4HA3, PCOLCE, PDE10A, PDGFRA, PDGFRB, PEA15, PECAM1, PLA2R1, PLAC9, PLAT, PLPP3, PLS3, PLVAP, PLXND1, PMP22, PPIC, PRDM1, PRKG1, PRSS23, PSAP, PTPRE, PTPRM, RAB31, RASSF4, RCAN2, RFTN1, RGS3, RHOBTB1, ROBO4, RUNX2, S100A10, S100A11, S100A13, S100A16, S100A4, SAMSN1, SEC24D, SELENOM, SERTAD4, SFRP4, SGCE, SGMS2, SIPA1L2, SLC15A3, SLCO2B1, SLIT3, SMCO4, SPARC, SPATS2L, SPRY1, SRPX, SULF1, SULF2, SYTL2, TEK, TGFB1I1, TGFBI, TGFBR1, TGFBR2, THBD, THBS2, THY1, TIE1, TM4SF1, TM4SF18, TMEM204, TMEM273, TNC, TNFAIP2, TNFRSF1B, TNFSF10, TNS3, TRIM47, TYROBP, VAMP8, VCAM1, VCAN, VEGFC, WWTR1, ZFP36L2
